Paper: PMC4441445
Gene lists read by software from the paper's tables and supplementary files (Rummagene). Names were converted to human gene symbols, whatever the organism studied; row order is not kept.

Column: pone.0127852.s005.xls-Arkusz1-Unnamed_4
Caption: morphology [16,30]. Details of all selected candidate polymorphisms this study analyzed are given in **S4 Table**  Genomic data and results of univariate association testing for the SNPs analyzed.(XLS)  Click here for additional data file
Genes (15): AR, CIROZ, CRHR1, EBF1, EDA2R, FRAS1, HDAC9, MAPT, SLC14A2, SPPL2C, SSPN, TCHH, TCHHL1, WNT10A, WNT6
